Paper: PMC8647792
Gene lists read by software from the paper's tables and supplementary files (Rummagene). Names were converted to human gene symbols, whatever the organism studied; row order is not kept.

Column: raon-55-379.nxml--Target_genes
Caption: by regulating mitochondrial function and affecting the activity of Bcl-2 and Mcl-1 in human (**Table 2**)  Summary of mitomiRs with roles in cancerENSG00000258777ENSG00000136003ENSG00000006695ENSG00000204370ENSG00000189043ENSG00000108064ENSG00000159399ENSG00000067225ENSG00000169435ENSG00000068383ENSG00000153094ENSG00000105647ENSG00000260410ENSG00000172889ENSG00000167193ENSG00000168615ENSG00000078399ENSG00000169047ENSG00000242808ENSG00000103257ENSG00000150630ENSG00000137673ENSG00000171791ENSG00000143384ENSG00000131055ENSG00000156885ENSG00000099795ENSG00000167792ENSG00000164258
Genes (25): SETD2 MMP7 COX4I2 SDHD HOXA9 NDUFS4 VEGFA PIK3R2 RASSF6 NDUFV1 ISCU ADAM9 CRK COX10 SLC7A5 COX6A2 HK2 NDUFB7 PLK2 PKM IRS1 TFAM EGFL7 BCL2L11 COXFA4

Column: raon-55-379.nxml--Gene_accession_number
Genes (25): SLC7A5 NDUFV1 PIK3R2 BCL2L11 COX4I2 COX10 NDUFB7 COXFA4 VEGFC PKM MCL1 SDHD RASSF6 HK2 HOXA9 TFAM CRK NDUFS4 MMP7 EGFL7 IRS1 ADAM9 COX6A2 BCL2 ISCU
